Gene lists read by software from the paper's tables and supplementary files (Rummagene). Names were converted to human gene symbols, whatever the organism studied; row order is not kept.

Genes (30): BUB1B, CDCA8, CEL, CELA2A, CELA2B, CELA3A, CELA3B, CHEK1, CKAP2L, CLPS, CNBD2, CPA1, CPA2, CPB1, CST2, CTBP1, CTRB2, CTRC, FGD6, FNDC1, GJB3, LAMC2, MMP11, PLA2G1B, PNLIP, PNLIPRP1, PRSS1, SACK1B, TROAP, WDHD1
Column: br-09-01-0042.nxml--Unnamed_1
Caption: No drug signatures were identified for CST2, MMP11 or cyclic nucleotide binding domain-containing 2 (**Table IV**)  Non-neoplastic and neoplastic drugs relating to upregulated genes in cholangiocarcinomaFGD6CHEK1CTBP1BUB1BTROAPLAMC2CST2CKAP2LWDHD1MMP11FAM83BJGB3FNDC1CDCA8CNBD2Total

Genes (14): BUB1B, CDCA8, CHEK1, CKAP2L, CNBD2, CST2, CTBP1, FGD6, FNDC1, LAMC2, MMP11, SACK1B, TROAP, WDHD1
Column: br-09-01-0042.nxml--Gene_symbol

Paper: PMC6007048
